Gene lists read by software from the paper's tables and supplementary files (Rummagene). Names were converted to human gene symbols, whatever the organism studied; row order is not kept.

Genes (1584): AAAS, AACS, AAGAB, ABCB6, ABCB8, ABHD12B, ABHD16A, ABHD3, ABL2, ABTB2, ABTB3, ACACA, ACBD4, ACCS, ACER1, ACOT12, ACSBG1, ACTB, ACTR6, ACTRT1, ADAM15, ADAM17, ADAM30, ADAMTS19, ADAMTSL1, ADAMTSL4, ADCK2, ADCY4, ADGRA3, ADGRF1, ADH6, ADNP, ADPRHL1, ADRA1A, AFAP1L1, AFG1L, AFG3L2, AGAP1, AGK, AGPAT5, AGXT2, AHCYL1, AHR, AIMP1, AK2, AKAP14, AKR1B10, AKR7A3, ALCAM, ALKAL2, ALKBH2, AMACR, AMIGO3, AMMECR1L, AMY2A, ANGPTL8, ANK3, ANKFN1, ANKIB1, ANKRD13D, ANKRD17, ANKRD22, ANKRD30A, ANKRD30B, ANKRD31, ANO3, ANTXR1, ANXA13, AP1S3, AP2A2, APBB2, APH1A, APOBEC3C, APOBEC3D, AQP11, ARB2A, AREG, AREL1, ARHGAP24, ARHGAP30, ARHGAP31, ARHGAP45, ARHGAP6, ARHGDIA, ARHGDIB, ARHGEF2, ARHGEF9, ARID4B, ARIH2, ARL13A, ARL4A, ARL5B, ARL5C, ARMC6, ARMC7, ARMC8, ARMCX5, ARMCX5-GPRASP2, ARMH1, ARNT2, ARPC1B, ARSL, ART1, ASB7, ASNSD1, ASZ1, ATAD3A, ATAT1, ATE1, ATF7, ATG2A, ATG2B, ATG4B, ATP10A, ATP13A3, ATP2B4, ATP5MJ, ATP6V0A2, ATP6V1G3, ATRX, ATXN1, AUH, AURKC, AWAT1, AXDND1, B3GAT3, B3GNT3, B3GNT5, B3GNT7, B9D2, BAALC, BACE2, BBOF1, BCAS2, BCAS3, BCL10, BCL2A1, BCL2L14, BEST1, BFSP1, BIN3, BIRC6, BLTP2, BLZF1, BMP5, BNIP1, BNIP3L, BOLL, BORCS7, BRINP2, BRMS1L, BRS3, BTAF1, C12orf43, C16orf78, C16orf90, C17orf67, C19orf73, C1QTNF7, C1S, C1orf141, C1orf185, C2CD2L, C2orf81, C3orf52, C3orf62, C4orf36, C4orf50, C5, C5AR1, C5orf63, C6, C6orf118, C6orf163, C8A, CA7, CAB39L, CABCOCO1, CACNA1H, CALCOCO1, CALM2, CALU, CAMK1G, CAMK2N1, CAMKMT, CAMLG, CAPN7, CAPZA1, CARD11, CASP10, CATSPER1, CBFA2T2, CBL, CBX3, CBX7, CCDC102A, CCDC107, CCDC121, CCDC122, CCDC148, CCDC171, CCDC175, CCDC59, CCDC70, CCDC78, CCDC90B, CCDC91, CCDC9B, CCL11, CCL15, CCL22, CCL3L1, CCM2L, CCNA1, CCR6, CCRL2, CCSAP, CCSER1, CCT5, CD151, CD1B, CD200R1, CD200R1L, CD247, CD300C, CD33, CD3G, CD53, CD68, CD93, CDC34, CDH10, CDH18, CDH7, CDIN1, CDK1, CDK20, CDK2AP2, CDK4, CDKL2, CDKN3, CEACAM6, CELF2, CEMIP, CENPE, CENPF, CENPM, CENPQ, CEP112, CEP350, CEP85L, CEPT1, CERT1, CFAP119, CFAP141, CFAP210, CFAP251, CFAP298, CFAP53, CFAP54, CFAP77, CFAP90, CFLAR, CGA, CHCHD1, CHFR, CHIT1, CHRM2, CHRM5, CHST3, CHST9, CHUK, CIB1, CIB2, CIITA, CINP, CLEC6A, CLEC7A, CLHC1, CLIC2, CLIP1, CLK4, CLPS, CMC1, CNEP1R1, CNKSR2, CNNM4, CNOT11, CNOT7, CNOT9, CNPY3, CNPY4, CNTN4, COG3, COL12A1, COL6A6, COMMD10, COMMD3, COMMD8, COQ6, COX10, COX8A, CPA3, CPAP, CPN2, CPNE7, CPS1, CRADD, CRB1, CRBN, CREB1, CREM, CRHR1, CRHR2, CRLS1, CRYBB1, CRYGB, CSF1R, CSF2RB, CSMD1, CSNK1D, CSPG5, CST8, CSTF1, CSTPP1, CT83, CTC1, CTCFL, CTDNEP1, CTDP1, CTDSPL2, CTNS, CTU2, CTXN3, CUL7, CXCL10, CXCL13, CXCL17, CXCL2, CXCL9, CYB5R2, CYB5R4, DAAM1, DACT3, DAP, DBF4, DCAF10, DCAKD, DCTN3, DCUN1D4, DDAH1, DDX3Y, DDX49, DDX54, DEFA4, DELE1, DENND10, DENND2B, DENND5B, DEXI, DGKH, DGKI, DHFR, DHFR2, DHRS4L2, DIPK1C, DLAT, DLEC1, DMAC2L, DMD, DMPK, DMRT1, DMTN, DNAAF1, DNAH14, DNAH17, DNAJB6, DNAJC10, DNAJC11, DNAJC6, DNASE1L2, DNTTIP2, DOCK3, DOCK7, DOT1L, DPEP2, DPH2, DPM3, DPP3, DPYD, DRC12, DRC4, DSC1, DSC3, DSPP, DTNA, DUSP19, DVL2, DYDC1, DYDC2, DZANK1, EAF2, EDA2R, EDN2, EEF1AKMT2, EEF1B2, EEF1D, EEIG1, EFCAB7, EFNA1, EHHADH, EIF2B5, EIF3B, EIF3E, EIF3J, EIF3M, EIF4ENIF1, EIF5, ELAC2, ELF1, ELK4, ELMOD1, ELP6, EMC6, EMILIN2, EMP1, EMP3, ENAH, EPB41, EPGN, EPHA3, EPHA6, EPHX1, EPS15, ERC1, ERFE, ERICH6B, ERVFRD-1, EVA1C, EVI5, EVL, EXOC8, EXOSC2, EXOSC8, F2R, F8, F9, FAABTP, FAF2, FAHD1, FAM133B, FAM151B, FAM156A, FAM156B, FAM161B, FAM170A, FAM184A, FAM204A, FAM222A, FAM229B, FAM234B, FAM47E, FAM78B, FAM81B, FAN1, FANCA, FASLG, FBLIM1, FBLN2, FBXL5, FBXO21, FBXO32, FBXO41, FBXO44, FBXO47, FBXO7, FBXW10B, FBXW2, FBXW4, FBXW8, FCRL2, FER, FERMT3, FGA, FGF16, FGF7, FGGY, FGL1, FGL2, FILIP1, FKBP3, FKRP, FN3K, FNDC9, FRMD4B, FRMD6, FRMPD3, FSCB, FUNDC2, FUT8, G3BP1, GABRA1, GABRA2, GABRA3, GABRB3, GALK2, GALNT14, GAN, GARIN6, GART, GAS2, GAS2L2, GBA2, GBA3, GC, GCNT2, GCOM1, GDE1, GDF5, GEMIN8, GET4, GFOD1, GGCT, GIT2, GLIPR1, GNAI2, GNAT2, GNLY, GNRHR, GOLGA2, GOLGA6L1, GOLGA6L10, GOLGA6L2, GOLGA6L4, GOLGA6L6, GOLGA6L9, GOLGA7, GOLGA8J, GOLIM4, GOLPH3, GPBP1, GPD1, GPN1, GPR132, GPR137C, GPR150, GPR151, GPR153, GPR78, GPRC5D, GPT2, GPX3, GPX6, GPX7, GPX8, GRAP2, GRHL2, GRID2, GRIK1, GSAP, GSDME, GSN, GSTCD, GTF2IRD1, GTPBP10, GUCD1, GUK1, GULP1, GZMB, H1-8, HAT1, HAUS4, HAUS8, HAVCR2, HBS1L, HDHD5, HERPUD1, HES6, HEXIM2, HGF, HHAT, HIF1A, HIGD1B, HIGD2A, HLA-DPA1, HLA-DQA1, HLA-DQA2, HLA-DRA, HMGA1, HMOX2, HOATZ, HOMER1, HORMAD1, HOXB9, HPDL, HRH1, HS3ST2, HS3ST4, HSD11B1, HSD17B2, HSD3B7, HSP90AB1, HSPA1L, HSPA4L, HSPA9, HSPBAP1, HTR1A, HTT, ICA1, ICAM2, ICOS, ID3, IFITM1, IFNA10, IFNA14, IFNA17, IFNA21, IFNA4, IFNA7, IFT22, IFT38, IFT43, IFT70A, IGFBPL1, IGSF3, IHO1, IKBIP, IKBKB, IL17RA, IL2, IL21, IL21R, IL22RA2, IL24, IL2RA, IL33, IL34, IL4, IL40, INPP1, INPP4B, INSL6, INTS6, IPO13, IPO9, IQCC, IQGAP2, IRAG2, IRAK1BP1, IRAK3, IRF4, ISCA1, ISG15, ITFG1, ITGAV, ITGB3BP, ITGB4, ITGB5, ITGBL1, ITIH1, ITIH3, ITPKB, IWS1, IYD, JAM3, JDP2, JHY, KATNAL2, KAZALD1, KCNA4, KCNAB2, KCNC2, KCNH6, KCNK2, KCNK6, KCTD15, KCTD18, KCTD6, KDM1B, KDM4B, KDM5D, KDSR, KIAA1614, KIF21A, KIF27, KIF2B, KIRREL3, KLC4, KLF7, KLHDC7A, KLHL42, KLK11, KLK6, KMT2A, KRAS, KRT17, KRT222, KRT28, KRT3, KRT9, KRTAP12-3, KRTAP19-5, KRTAP26-1, KRTAP4-4, KRTAP4-9, KRTAP7-1, KRTAP8-1, KRTAP9-1, LACTBL1, LAMP3, LAMTOR3, LCE3E, LCN9, LDB2, LDHAL6B, LEAP2, LEF1, LENG1, LGALS12, LHFPL2, LIG3, LILRA2, LILRB1, LILRB4, LIMK2, LIN7A, LINGO1, LINGO4, LIPE, LIX1, LMO7, LMOD3, LNPEP, LOC100653133, LOC100996598, LOC101060212, LPIN1, LPP, LPXN, LRFN5, LRIF1, LRRC14, LRRC25, LRRC38, LRRC4, LRRC69, LRTOMT, LSM1, LSM11, LSM2, LSMEM1, LTBP2, LUZP2, LYPD1, MACROH2A1, MAFA, MAGEB4, MAGEE2, MAML3, MAN1A1, MAP2K4, MAP3K7, MAP3K7CL, MAPK1, MAPK1IP1L, MAPKAP1, MAPRE2, MATN2, MBNL3, MBTPS1, MCMDC2, MCRIP1, MCTP2, MDH1B, MECR, MED10, MED30, MEF2C, MERTK, MEST, METAP2, METTL16, METTL6, MEX3C, MFN2, MFSD6, MGARP, MIS12, MISP, MKI67, MKLN1, MLKL, MMP1, MMP26, MMP7, MNAT1, MORC4, MPC1, MPP7, MPPED2, MRAS, MRE11, MRM1, MRM3, MRO, MROH1, MRPL13, MRPL2, MRPL3, MRPL47, MRPS21, MS4A13, MSANTD1, MSANTD3, MSN, MSRB3, MSS51, MTCH1, MTCP1, MTERF2, MTERF3, MTF2, MTFR1, MTMR11, MTNAP1, MTRF1, MUC17, MUC5AC, MUC6, MXI1, MYBPC2, MYEF2, MYL12A, MYL7, MYO1B, MYO9A, MYOM2, MYOT, MYOZ2, MYRIP, MYSM1, MYT1, MYZAP, NAA50, NACA, NACA2, NANOS3, NAP1L1, NAPB, NBN, NBPF3, NBPF4, NBPF6, NCAM2, NCAPH2, NCKAP5, NCOA5, NDST2, NDUFB11, NDUFB9, NDUFS6, NECAP2, NEK2, NEMF, NEU4, NF1, NFE2L1, NFIB, NHERF2, NID1, NIT1, NKIRAS1, NKIRAS2, NKTR, NKX2-3, NLGN1, NLGN3, NLRC3, NLRP1, NLRP4, NMB, NME1, NMNAT3, NOL10, NOP2, NOS2, NOTCH4, NOTO, NPEPL1, NPEPPS, NPIPA2, NPIPA3, NPIPA5, NPIPB5, NPPB, NPTN, NPY, NQO1, NR2F1, NR4A1, NRAP, NRBF2, NRCAM, NRG4, NRXN3, NT5C2, NT5DC2, NTRK2, NUAK2, NUDCD1, NUDT16, NUDT22, NUP35, NUP98, NUPR1, NUTM1, OLFM4, OR1J2, OR1N2, OR2T3, OR4F15, OR51S1, OR52H1, OR5C1, OR5M11, OR6C6, OR6M1, OR6P1, OR8B12, OTOF, OTUD4, OTUD6B, OXSM, PACS2, PACSIN1, PAEP, PAFAH1B1, PAK3, PALMD, PAPOLA, PAQR3, PARD6B, PARP2, PARP9, PARVG, PAWR, PC, PCCA, PCDH1, PCDH10, PCDH12, PCDH18, PCDHA2, PCDHA7, PCDHGA5, PCDHGA9, PCED1B, PCMTD1, PCNX4, PDC, PDCD1LG2, PDCD4, PDCL2, PDE4DIP, PDE6D, PDE6G, PDE8A, PDGFC, PDGFRB, PDK2, PDK3, PDLIM3, PDLIM4, PDS5B, PDZD2, PDZRN3, PEX11B, PEX39, PGAP1, PGBD2, PGLS, PGRMC1, PHB2, PHC1, PHETA1, PHKB, PHLDA1, PIAS1, PIERCE1, PIGB, PIGH, PIGT, PIK3AP1, PIK3CA, PINK1, PIP4K2C, PIRT, PITHD1, PIWIL1, PIWIL3, PKD1L2, PLA1A, PLA2G3, PLAC8, PLAT, PLEKHA4, PLEKHJ1, PLXNA4, PMFBP1, PNMA5, POF1B, POGZ, POLH, POLR1C, POLR2B, POLR2H, POLR2M, POLR3B, POLR3C, POLR3E, POMC, POMGNT1, POP4, POU2F3, PPARD, PPIAL4A, PPIAL4C, PPIAL4D, PPIAL4E, PPIAL4F, PPIAL4G, PPIB, PPID, PPM1B, PPM1J, PPM1M, PPP1R14C, PPP1R16A, PPP1R2, PPP2R2B, PPP3CA, PPP3CC, PPT1, PPWD1, PRCC, PRDM7, PRDX5, PRELID3A, PRELP, PREP, PRH2, PRKD1, PRKRA, PRMT8, PRMT9, PRR30, PRSS35, PRSS36, PSEN1, PSG8, PSMC6, PSMD1, PSME3IP1, PSPH, PTEN, PTGDR, PTGER3, PTOV1, PTP4A3, PTPMT1, PTPN2, PTPN20, PUDP, PUM1, PUM2, PUS1, PWWP2A, PYCR2, QTMAN, R3HCC1L, RAB39B, RAB3C, RAB3IP, RAB40A, RABGAP1, RABGAP1L, RAD17, RAD51AP1, RAD51B, RAD54B, RAG1, RALBP1, RAP1GDS1, RAPGEF5, RASGRP2, RASL12, RASSF3, RASSF5, RBAK, RBM11, RBM12, RBM12B, RBM23, RBM41, RBM46, RBPJ, RBPJL, RBPMS, RCOR1, RCOR3, RDH13, REEP1, REG3G, RELT, REM2, RETNLB, RFC1, RFC2, RFFL, RFLNB, RGS17, RGS4, RHBDF1, RHBDL2, RHEBL1, RHOH, RHOQ, RHOXF2, RIGI, RIMBP3, RIMBP3C, RIN2, RIN3, RIOK3, RIPPLY1, RNASE11, RND2, RNF135, RNF144A, RNF149, RNF183, RNF2, RNF207, RP1, RPGRIP1, RPL23, RPL26, RPL37, RPL5, RPP38, RPS27, RPS27A, RPS27L, RPS6KA1, RRAGB, RS1, RSKR, RSPH1, RTN4, RUBCNL, RUNX2, RWDD2A, RWDD4, RXRB, RYR3, S1PR1, S1PR4, SAE1, SAMD3, SAMD4B, SAMD5, SAMM50, SAPCD2, SASH1, SCN2A, SCN9A, SCNN1B, SCRN1, SEC22C, SEC31A, SEC31B, SEMA3A, SEMA3C, SEMA4B, SENP1, SENP5, SERPINB10, SERPINE1, SERPING1, SETD4, SETX, SFRP1, SFRP4, SFTPB, SGPL1, SGSM2, SH2D1B, SH2D7, SHC4, SHCBP1, SHISA5, SIMC1, SIPA1L3, SIRAL2, SIRPB2, SIRT1, SLA2, SLAMF1, SLC10A7, SLC12A5, SLC12A7, SLC14A2, SLC15A2, SLC16A12, SLC18A2, SLC19A3, SLC22A10, SLC22A11, SLC25A16, SLC25A28, SLC25A42, SLC25A48, SLC26A11, SLC26A6, SLC29A1, SLC2A13, SLC2A14, SLC31A1, SLC35A4, SLC35D4, SLC39A9, SLC43A3, SLC44A3, SLC45A3, SLC4A10, SLC4A2, SLC6A20, SLC6A6, SLC9B2, SLFN12, SLFN12L, SLITRK3, SMAD3, SMAD5, SMARCAD1, SMC2, SMG8, SMPD2, SMYD2, SMYD3, SND1, SNRPB, SNRPD3, SNX15, SNX22, SOAT2, SON, SORCS1, SOWAHD, SP100, SP5, SPAM1, SPANXA1, SPANXA2, SPANXB1, SPANXC, SPANXD, SPANXN1, SPANXN2, SPANXN3, SPANXN5, SPATA17, SPATA18, SPATA2, SPATA6, SPATS1, SPATS2L, SPCS2, SPECC1, SPEF1, SPEF2, SPINK13, SPMAP1, SPMIP6, SPMIP9, SPNS3, SPRED1, SPTBN5, SRGAP3, SRM, SRRM2, SRRM3, SRRM5, SRSF11, SRSF3, SSX2IP, ST6GALNAC6, ST8SIA2, STAMBP, STAMBPL1, STEEP1, STK11IP, STK24, STK26, STMN1, STOML3, STX12, STX18, SUFU, SULT2B1, SURF4, SUSD1, SUSD5, SVIP, SYNM, SYTL1, SYTL3, SYTL5, TAF12, TAF3, TANC1, TANC2, TANK, TAP2, TARDBP, TAS2R3, TAX1BP1, TBC1D22B, TBC1D2B, TBCD, TBX22, TCAF1, TCEAL2, TCEAL3, TCEAL4, TCEAL5, TCEAL6, TCFL5, TCP1, TDP1, TDP2, TECPR1, TENM2, TESPA1, TFB1M, TFIP11, TFPI2, TGFBI, TGM3, TGS1, THAP6, THAP9, THEMIS2, TIGAR, TIMMDC1, TINF2, TIRAP, TLCD3B, TLN1, TLR4, TM2D1, TM4SF19, TM4SF20, TM9SF4, TMBIM6, TMCO1, TMCO4, TMED2, TMED8, TMEFF2, TMEM106B, TMEM115, TMEM163, TMEM168, TMEM17, TMEM176B, TMEM183A, TMEM234, TMEM268, TMEM273, TMEM53, TMEM67, TMEM72, TMEM97, TMOD4, TMPRSS11D, TMT1B, TMX2, TNFAIP6, TNFRSF14, TNFSF4, TNIP1, TNIP3, TNPO2, TNXB, TOB1, TOM1L1, TOM1L2, TOPORS, TPD52, TPM1, TPPP, TRAPPC11, TRAPPC6B, TRAPPC8, TREML2, TRHDE, TRIM10, TRIM16, TRIM24, TRIM29, TRIM34, TRIM35, TRIM36, TRIM48, TRIM49, TRIM49C, TRIM61, TRIO, TRNT1, TRPM2, TSHB, TSPAN13, TSPAN6, TSPY10, TSPY3, TSPY4, TSPY8, TSPYL2, TTC13, TTC14, TTC17, TTC23L, TTC31, TTC39B, TTC7A, TTC8, TTLL6, TTPA, TUBG1, TUSC1, TUT1, TUT7, TWF1, TXLNA, TXLNG, TXNL4A, U2AF1L4, UBE2I, UBE2N, UBE3B, UBE4A, UBIAD1, UBXN10, UBXN7, UCHL5, UGT1A6, UGT2B7, UHRF1, UNC13B, UNC13D, UNC45B, UQCRC2, UROS, USP28, UXS1, VANGL1, VASH1, VASH2, VDAC1, VHLL, VILL, VIT, VMO1, VPS13A, VPS13B, VPS37B, VPS72, VPS9D1, VTCN1, VTI1A, WARS2, WASHC2C, WASHC3, WASHC4, WDFY3, WDHD1, WDR27, WDR4, WDR73, WDR83, WSB1, WSB2, WSCD1, YEATS2, ZBED8L, ZBP1, ZBTB38, ZBTB8A, ZC3H10, ZC3H11D, ZC3H8, ZC3HAV1, ZC3HAV1L, ZC4H2, ZFAND6, ZFP28, ZFP30, ZFP82, ZFR, ZFR2, ZFX, ZHX3, ZMAT3, ZMYND11, ZNF101, ZNF136, ZNF177, ZNF181, ZNF197, ZNF207, ZNF215, ZNF22, ZNF229, ZNF23, ZNF25, ZNF257, ZNF268, ZNF283, ZNF284, ZNF304, ZNF32, ZNF331, ZNF335, ZNF358, ZNF37A, ZNF383, ZNF385B, ZNF398, ZNF410, ZNF414, ZNF418, ZNF428, ZNF43, ZNF438, ZNF445, ZNF449, ZNF507, ZNF510, ZNF527, ZNF530, ZNF544, ZNF559, ZNF559-ZNF177, ZNF560, ZNF561, ZNF583, ZNF628, ZNF662, ZNF664, ZNF709, ZNF714, ZNF728, ZNF740, ZNF75A, ZNF766, ZNF773, ZNF789, ZNF808, ZNF816, ZNF816-ZNF321P, ZNF83, ZNF837, ZNF879, ZNF888, ZNRF2, ZRANB3, ZSCAN26, ZSCAN29, ZSCAN4, ZSCAN5A, ZW10, ZWINT, ZYG11A
Column: 204_2016_1668_MOESM3_ESM.xlsx-miR-486-5p-has-miR-486-5p
Caption: Supplementary material 3 (XLSX 401 kb)

Genes (37): AFAP1L1, CDK1, CDKN3, CENPE, CENPF, CENPM, CSPG5, DACT3, DBF4, DMD, EMP3, EXOSC8, FGF7, GPX8, HAUS4, ITGB3BP, LMOD3, MKI67, MSS51, MYOM2, NBN, NEK2, NFIB, NRAP, NUPR1, PLXNA4, PPP1R16A, RABGAP1L, RAD51AP1, RAD54B, RASGRP2, RNF207, SFRP1, SHCBP1, SMC2, UHRF1, ZWINT
Column: 204_2016_1668_MOESM3_ESM.xlsx-miR-486-5p-Unnamed_1
Caption: Supplementary material 3 (XLSX 401 kb)

Genes (1718): AADAT, AASS, ABCB1, ABCB11, ABCC3, ABCC6, ABCF1, ABCG4, ABHD12, ABHD14B, ABHD18, ACADL, ACBD4, ACBD7, ACE2, ACER1, ACKR2, ACOT2, ACOT4, ACOX3, ACR, ACSM3, ACTN1, ACTN4, ACTR8, ACVR2A, ADAM21, ADCK2, ADGRG4, ADGRL4, ADGRV1, ADH1A, ADH1C, ADH4, ADHFE1, ADI1, ADORA3, AFF4, AGAP5, AGRN, AHI1, AIRIM, AK1, ALDOB, ALOX12B, ALOX15B, AMBRA1, AMY2B, ANAPC15, ANGEL1, ANKDD1A, ANKRD23, ANKRD27, ANKRD28, ANO10, ANXA3, ANXA6, AP1G1, AP1G2, AP2S1, AP3B2, APAF1, APBA1, APBB2, APIP, APOA4, APOBEC2, AQP10, ARAP2, ARF3, ARG2, ARHGAP15, ARHGAP20, ARHGAP26, ARHGAP39, ARHGEF18, ARHGEF37, ARHGEF38, ARHGEF40, ARL17A, ARL17B, ARL5B, ARL5C, ARL8A, ARMC3, ARMCX2, ARMCX4, ARMH1, ARPC4, ARPC4-TTLL3, ARPP19, ARPP21, ARRB2, ARSB, ASAH1, ASB7, ASB8, ASB9, ASCC3, ASMTL, ASPA, ATAD2, ATF2, ATF7IP2, ATP5MF, ATP5MF-PTCD1, ATP6V0A2, ATP6V0E1, ATP7B, ATP8B2, ATPAF2, ATRX, ATXN7L3B, AURKA, B4GALT1, BAK1, BBOX1, BBX, BCAP31, BCL9, BEGAIN, BEX5, BFAR, BHLHE22, BLK, BMI1, BMP5, BMPR2, BNIP2, BOLA2, BOLA2B, BPIFA2, BPNT1, BRCA1, BRPF3, BST1, BST2, BTBD10, BTBD9, BTG1, BTG4, BTN3A1, BTRC, BUB1, BUB3, BUD31, C11orf16, C11orf65, C11orf87, C16orf96, C17orf78, C18orf63, C1GALT1, C1GALT1C1, C1orf146, C1orf74, C20orf173, C22orf31, C2CD3, C3orf38, C6orf120, C7orf57, C8orf48, CABP5, CACNB1, CACNG5, CALD1, CALN1, CAMK2A, CAMK2G, CAMKK2, CAPN9, CAPNS1, CAPRIN2, CASK, CAT, CAV1, CAVIN2, CBX1, CBX5, CCDC144A, CCDC149, CCDC178, CCDC184, CCDC186, CCDC191, CCDC93, CCIN, CCKBR, CCL3, CCL3L1, CCL3L3, CCNB3, CCND2, CCNQ, CCT5, CCZ1, CD101, CD300LD, CD34, CD36, CD4, CD44, CD63, CD79A, CDC25A, CDC25B, CDC6, CDCA2, CDCA8, CDH1, CDH17, CDH23, CDH8, CDH9, CDHR3, CDIP1, CDK1, CDK13, CDK4, CDK5RAP3, CDK8, CDKL3, CDKL4, CDS2, CEACAM5, CEBPG, CEBPZ, CEP152, CEP97, CEPT1, CES5A, CFAP20DC, CFAP263, CFAP410, CFAP69, CFAP92, CFH, CFL2, CFTR, CGNL1, CHCHD3, CHD1L, CHD7, CHD8, CHEK1, CHN1, CHN2, CHP1, CHRNA4, CHRNA6, CHST10, CIC, CINP, CIPC, CKMT1A, CKMT1B, CLCN3, CLCN5, CLCN6, CLDN12, CLDN16, CLDN8, CLEC12B, CLEC4G, CLEC6A, CLIC1, CLIC2, CLIC4, CLK2, CLK4, CLNS1A, CLPS, CLPSL1, CLTA, CLTCL1, CMKLR1, CMKLR2, CMSS1, CMTM2, CMTM4, CMTM6, CMTM7, CNBP, CNGA1, CNKSR2, CNPY2, CNTD1, CNTN6, CNTNAP3B, CNTNAP4, COG3, COG4, COL6A5, COLEC10, COP1, COPRS, CORIN, CORT, COX16, CPEB4, CPM, CPXCR1, CRHBP, CRK, CSE1L, CSF1, CSMD3, CSN3, CSNK1G1, CSNK2A2, CSNK2B, CSRNP3, CSTF2, CSTL1, CTAG1A, CTAG1B, CTAG2, CTCF, CTDP1, CTNNAL1, CTU2, CUL1, CXCL9, CYFIP1, CYP1A1, CYP26B1, CYP27A1, CYP8B1, CYREN, CYSTM1, CYTH4, DAB2, DAGLB, DAPK2, DAPP1, DBF4B, DBNDD1, DCAF11, DCBLD2, DCDC2, DCLRE1C, DCTD, DCTN1, DCUN1D5, DDIAS, DDIT3, DDIT4L, DDX60L, DEFB103A, DEFB103B, DEFB135, DENND4A, DEPTOR, DET1, DGCR2, DGKB, DGKD, DGKZ, DHDDS, DHODH, DIAPH3, DIDO1, DIO3, DIP2A, DIP2C, DIPK2B, DISC1, DKK2, DLAT, DLEU7, DLGAP1, DLL3, DLST, DMPK, DMTF1, DMXL2, DNAAF10, DNAAF6, DNAJC14, DNAJC15, DNAJC18, DNAJC3, DNAL1, DNM3, DNMBP, DOCK9, DOP1B, DPAGT1, DPEP2, DPEP3, DPH6, DPM1, DPY19L1, DRC10, DRC8, DRG2, DTL, DTNA, DTX1, DUSP15, DUSP22, DUSP23, DUSP3, DYNC1I2, DYNC2I1, DYNLRB1, DYRK1B, DYSF, E2F5, ECH1, ECHDC2, ECM2, ECT2, EDNRB, EEF1A1, EEFSEC, EFCAB13, EFCAB3, EFCAB5, EFCAB6, EFTUD2, EIF3F, EIF4E3, EIF4G2, EIF5A, EIF5AL1, ELAC2, ELANE, ELOVL5, ELSPBP1, EMC1, EMC8, EMG1, EMX1, ENPP4, ENTPD1, ENY2, EPB41L4A, EPHA7, EPHA8, EPPIN, EPPIN-WFDC6, EPRS1, EPYC, ERG28, ERI2, ERI3, ERN1, ERP29, ERVFRD-1, ESRP1, ETFBKMT, EXD1, EXOC3, EXOSC10, EXPH5, EXTL2, EXTL3, EYA3, EYS, F12, F13A1, FADS2, FAM13A, FAM13C, FAM161A, FAM174A, FAM178B, FAM186A, FAM221A, FAM78B, FAR1, FBLN1, FBXL18, FBXO34, FBXO7, FBXW11, FCAMR, FCRL3, FCRLA, FEM1B, FERMT3, FGD1, FGD3, FGD4, FGF23, FGFR1OP2, FHIP2A, FKBP11, FKBP9, FLRT1, FMN1, FMNL1, FMO4, FMR1, FNDC1, FNIP2, FOXJ3, FREM3, FRMD1, FRMD4A, FRYL, FSHB, FSTL1, FYCO1, FZR1, GAA, GAK, GALNT14, GALNT15, GALNT18, GALNT4, GALNTL5, GASK1B, GATAD1, GBA2, GCC2, GCFC2, GCN1, GCNA, GCNT2, GCOM1, GDAP2, GDI2, GEM, GFI1, GFRA3, GGTLC1, GID4, GJB3, GK, GLB1, GLDN, GLMP, GLOD5, GLT8D2, GMPR2, GNAL, GNAS, GNPDA1, GNRH1, GNRHR, GOLGB1, GON4L, GPAM, GPHRA, GPM6A, GPR108, GPR132, GPR15, GPR39, GPR85, GPX2, GRIK5, GRK3, GRM2, GRM6, GRPEL2, GSG1, GSTA1, GSTA2, GSTA4, GSTA5, GTF2H1, GTF2IRD1, GTF3C3, GTF3C4, GUCY1A2, GUCY2F, GZMK, H2AC13, H2AC14, H2AC6, H2AZ1, H2AZ2, H2BC11, HABP2, HACL1, HAGH, HBM, HCN1, HDAC8, HDHD2, HDLBP, HECW1, HELLS, HEMK1, HERC2, HERC6, HES5, HFM1, HIGD1B, HIPK3, HIVEP2, HLA-DQB2, HLA-DRB4, HLA-DRB5, HLA-E, HMGCLL1, HMGCS2, HMOX2, HNF1A, HNMT, HNRNPA1L2, HNRNPL, HNRNPUL1, HOGA1, HOXA9, HPSE2, HRH2, HSD17B7, HSD17B8, HSDL1, HSPA12B, HSPA14, HSPA1A, HSPA1B, HSPA1L, HSPA2, HSPB2, HSPH1, HTN3, HTR2C, HTR3A, HTR3D, HTR4, HUNK, HYAL1, HYAL4, HYKK, IARS1, ICE2, IDI2, IFNA10, IFNA17, IFNA4, IFNA8, IFT57, IGF2, IGFLR1, IGSF23, IK, IKBKB, IL19, IL21R, IL24, IL27RA, IL2RB, IL36R, IL38, IL4, IL6, IL6ST, IL7, IL7R, ILDR1, ILRUN, ING4, INMT, INPP1, INPP4B, INSM2, INTS6, INTS9, IP6K1, IPPK, IRAK3, ISM2, IST1, ITFG2, ITGA1, ITGA8, ITGAL, ITGB3, ITGB7, ITGB8, ITIH3, ITSN1, IVD, IYD, JAGN1, JARID2, JMY, JOSD1, KANK1, KANK2, KANSL3, KAT2A, KCNA2, KCND3, KCNH8, KCNIP1, KCNIP4, KCNK18, KCNMB1, KCNMB3, KCNQ3, KCNRG, KCTD13, KCTD2, KCTD21, KCTD9, KDM3B, KDM4C, KDM5D, KHDRBS3, KIAA0930, KIF14, KIF16B, KIF20A, KIF23, KIF25, KIF26B, KIFC3, KIN, KIR2DL3, KIT, KL, KLF4, KLHDC4, KLHL25, KLHL3, KLHL31, KLHL5, KLHL8, KLK6, KLRB1, KLRD1, KMO, KNDC1, KRT15, KRT17, KRT37, KRT38, KRT72, KRT77, KRT79, KRT80, KRTAP19-3, KRTAP19-8, KRTAP22-2, KRTAP4-6, KRTAP8-1, KRTAP9-2, KRTAP9-3, KRTAP9-4, KRTAP9-6, KRTAP9-7, KRTAP9-8, KRTAP9-9, KSR2, KTI12, L1TD1, L3MBTL4, LAMB3, LAMP3, LCOR, LDHC, LEPROTL1, LETM1, LGALS3, LGALS3BP, LGI3, LGMN, LIPA, LIX1, LMBRD1, LMNTD1, LMO3, LMTK3, LNX1, LOC102724197, LPCAT3, LRCOL1, LRIG1, LRIG3, LRP2BP, LRP4, LRP6, LRRC17, LRRC23, LRRC3, LRRC37A, LRRC37A2, LRRC4C, LRTM2, LRTOMT, LSM6, LSMEM1, LUM, LYPLA1, LYSET, LYSMD4, MACROD2, MACROH2A1, MADCAM1, MAEL, MAF1, MAGED1, MAGED4, MAGED4B, MAGEE1, MAOB, MAP1B, MAP3K12, MAP3K15, MAP3K19, MAP3K20, MAP3K7CL, MAP7, MAPKAPK2, MARK3, MASP1, MAST2, MAST4, MBD3L1, MBLAC2, MCL1, MCM3, MCMBP, MCMDC2, MCRS1, MECOM, MED21, MED4, MEF2A, MEFV, MEIOB, MELK, MERTK, MFAP3, MFN1, MGST3, MIA, MID1, MIMS1, MINDY4, MIP, MKNK1, MKNK2, MME, MMS19, MOB1A, MOB1B, MORF4L2, MPL, MR1, MRAS, MRNIP, MROH2B, MRPS22, MRPS25, MRPS9, MRS2, MRTFA, MS4A4E, MSANTD1, MSH2, MSTN, MTA2, MTFR1, MTFR1L, MTG1, MTMR4, MTRFR, MTSS1, MUC15, MVK, MXD1, MYH10, MYZAP, N4BP2L1, N4BP2L2, NAA35, NABP2, NAGLU, NAIP, NANS, NAP1L3, NAPA, NBEAL1, NBN, NBPF11, NBPF15, NBPF8, NBPF9, NCAN, NCEH1, NCLN, NCR3, NDE1, NDFIP1, NDOR1, NDP, NDST2, NDUFA1, NDUFA13, NDUFAF2, NDUFAF6, NDUFAF7, NDUFB10, NDUFB11, NDUFC2, NDUFC2-KCTD14, NEB, NECAB2, NECAP1, NEDD9, NEK1, NEK7, NEK9, NET1, NEU2, NEURL1, NFE2L1, NFIB, NHP2, NINL, NIPAL3, NIPBL, NKAIN2, NKAP, NKG7, NKIRAS1, NLGN1, NLGN3, NLRP1, NLRP4, NLRP8, NLRP9, NME5, NME6, NMT1, NNMT, NOB1, NOC4L, NOD1, NOP14, NOX4, NOX5, NPHP4, NPVF, NPY2R, NQO2, NR0B2, NRCAM, NRIP1, NSMCE1, NSUN3, NUDCD1, NUDT13, NUDT16L1, NUDT2, NUDT21, ODAD1, OGDHL, OLFML2B, OR10H2, OR10H4, OR10J1, OR10V1, OR10W1, OR12D2, OR1D2, OR4X2, OR52N1, OR5AN1, OR5AU1, OR5B12, OR5H14, OR6C65, OR6Q1, OR9Q2, ORAI2, ORC2, ORC3, ORC5, ORC6, OSBP, OSBPL6, OSBPL8, OTUB1, P2RX4, P2RY12, PABIR1, PABIR3, PABPC1, PACC1, PAFAH2, PAGE1, PAGR1, PAICS, PAK3, PAN2, PAN3, PAPSS1, PARD3B, PARL, PARP14, PARVG, PASD1, PASK, PAWR, PAX4, PCBP4, PCDH11X, PCDH11Y, PCDHA11, PCDHA12, PCDHAC1, PCDHB1, PCDHB15, PCDHB9, PCNT, PCOLCE2, PCSK2, PDCD4, PDE10A, PDE4D, PDE5A, PDE6H, PDHA1, PDIA3, PDIA4, PDLIM5, PDPN, PDSS1, PDXK, PDZRN3, PEBP4, PEG10, PEG3, PEMT, PER1, PERP, PEX14, PFKFB2, PFKFB4, PGA3, PGAM1, PGAM2, PGAM4, PGCKA1, PGLYRP1, PGLYRP3, PGM1, PGS1, PHB1, PHETA1, PHF12, PHF13, PHLPP1, PHLPP2, PHYKPL, PI4KB, PIGO, PIGP, PIGR, PIK3AP1, PIK3C2G, PIK3CG, PIK3R3, PIP4K2A, PIP5K1A, PITPNC1, PKLR, PKN2, PLA2G2A, PLA2G4C, PLAAT2, PLAAT3, PLAAT4, PLAAT5, PLAC1, PLB1, PLCB4, PLCL1, PLCL2, PLD1, PLEKHA1, PLEKHA4, PLIN3, PLK2, PLLP, PLPP5, PLSCR1, PLSCR2, PLXNA4, PLXNB3, PMF1, PML, PMPCB, PNMA5, PNOC, PNPLA7, POC1B-GALNT4, PODXL2, POFUT4, POLDIP2, POLN, POLR2K, POLR3C, POLR3GL, PON1, POP1, POPDC2, POU4F3, PPAN, PPAN-P2RY11, PPHLN1, PPIC, PPIL6, PPME1, PPP1R12A, PPP1R12B, PPP1R13B, PPP1R17, PPP1R7, PPP2R2C, PPP2R2D, PPP3CC, PPP5C, PPP6R1, PPT2, PRAME, PRB3, PRC1, PRCC, PRCP, PRDM1, PRDM11, PRDM2, PREX1, PRIM2, PRKAR1A, PRKCQ, PRLR, PRMT7, PROM2, PRPF4, PRPF40A, PRPF6, PRR11, PRR14, PRRG3, PRSS1, PRSS3, PRSS37, PSAP, PSMA8, PSMC5, PSMD13, PTCD1, PTCH1, PTK2, PTP4A2, PTPN9, PTPRF, PTRH2, PURG, PUS1, PUS3, PXN, PYCR1, RAB14, RAB19, RAB1A, RAB20, RAB2B, RAB31, RAB40C, RAD9B, RAG1, RAMP3, RAPGEF5, RASL10A, RASL11A, RASSF2, RASSF8, RBMX, RBMXL1, RCAN1, RCE1, RCN1, RDH16, REEP1, REG3A, RESP18, RFC5, RFTN1, RFTN2, RFWD3, RGS2, RGS4, RGS9, RHBDD1, RHBDL2, RHEB, RIF1, RILPL2, RIMS1, RIMS3, RIPPLY1, RMDN3, RNASE4, RNF125, RNF14, RNF149, RNF150, RNF168, RNF181, RNF185, RNF19A, RNF214, RNF216, RNF41, RNPEP, ROBO2, RP1L1, RPA3, RPA4, RPL12, RPL13A, RPL28, RPL38, RPLP0, RPS20, RPS6KA6, RPS6KB1, RRBP1, RREB1, RRS1, RSKR, RTCA, RTP4, RTTN, RUFY2, RWDD2A, RXFP1, RXFP2, RXRG, S100A11, S100A13, S100A14, SACK1F, SALL2, SARS2, SBDS, SBF2, SC5D, SCG2, SCG3, SCHIP1, SCN11A, SCN4B, SCN8A, SCN9A, SCOC, SCYL1, SCYL3, SDC4, SEC14L5, SEC23A, SEC24C, SEC24D, SEL1L, SELENOI, SELENOW, SEMA7A, SENP2, SERPINB3, SERPINB4, SERPINE2, SERPINI2, SERTAD1, SESN2, SET, SETD1A, SETDB1, SETDB2, SF1, SF3B2, SFRP5, SFTPC, SGSH, SH2D4B, SH2D5, SHCBP1, SHISA5, SHMT1, SHROOM4, SIAH3, SIGLEC9, SIMC1, SIVA1, SLC11A2, SLC15A4, SLC16A9, SLC17A6, SLC18A2, SLC20A2, SLC22A10, SLC22A15, SLC23A1, SLC25A35, SLC25A53, SLC26A3, SLC26A4, SLC2A14, SLC2A3, SLC30A8, SLC31A1, SLC38A11, SLC38A6, SLC39A1, SLC39A12, SLC39A7, SLC41A3, SLC43A2, SLC44A1, SLC4A1, SLC5A1, SLC5A2, SLC5A3, SLC5A4, SLC60A1, SLC61A1, SLC6A20, SLC75A1, SLC7A10, SLC7A14, SLC7A3, SLC7A6, SLC7A8, SLC9A2, SLC9C1, SLC9D1, SLCO1A2, SLCO1B1, SLITRK4, SLITRK5, SLN, SMAD2, SMC1A, SMC6, SMCHD1, SMPD2, SMURF1, SMYD3, SNCAIP, SNCB, SND1, SNRPC, SNX11, SNX19, SNX29, SOD2, SORBS2, SORBS3, SORCS1, SORCS3, SOWAHD, SOX14, SPAG17, SPATA9, SPCS2, SPDYE2, SPDYE2B, SPDYE4, SPDYE6, SPEN, SPIN4, SPINK14, SPMIP4, SPNS2, SPO11, SPP1, SPPL3, SPRY4, SPRYD3, SPTLC1, SPTLC3, SPTY2D1, SQOR, SQSTM1, SRGAP1, SRL, SRPK3, SRPX, SRSF10, SSR2, SSX5, ST6GAL2, ST8SIA1, STAB2, STARD3NL, STK10, STK11, STK26, STK32A, STK39, STRADA, STX4, STXBP3, STXBP6, SUCLG2, SUGP2, SULT1E1, SURF1, SURF4, SV2C, SVOP, SYBU, SYCE1, SYF2, SYN3, SYNE2, SYNJ2BP-COX16, SYNPR, SYS1, SZRD1, TACC1, TADA1, TAF1, TAF11, TAF1L, TAL1, TAMM41, TAS2R5, TATDN2, TBC1D14, TBC1D2B, TBC1D7, TBCD, TBK1, TBR1, TBX4, TCAF2, TCEAL8, TCF4, TDP2, TDRD12, TDRD3, TEAD4, TEKTL1, TEPSIN, TES, TEX101, TEX14, TEX261, TEX264, TEX38, TFAP2C, TGFBR3, TGFBRAP1, TH, THRA, THTPA, THY1, TIE1, TIMELESS, TIMM8B, TIMP2, TK1, TLX2, TM2D1, TM4SF4, TM9SF1, TMC3, TMED1, TMED7, TMED8, TMEM100, TMEM106C, TMEM119, TMEM125, TMEM126B, TMEM129, TMEM132B, TMEM174, TMEM200A, TMEM217, TMEM230, TMEM232, TMEM234, TMEM252, TMEM253, TMEM267, TMEM35A, TMEM41A, TMEM45B, TMEM50A, TMEM60, TMEM62, TMEM86B, TMEM87A, TMEM8B, TMIE, TMIGD1, TMPPE, TMT1A, TMUB1, TNC, TNFAIP8, TNFRSF10A, TNFRSF10C, TNFRSF10D, TNFRSF21, TNFSF13B, TNFSF14, TNFSF4, TNKS, TNMD, TNPO2, TNRC6A, TNS1, TOMM20L, TOMM40L, TOMM6, TOP2B, TOR1AIP2, TPD52, TPI1, TPM1, TPRA1, TPSAB1, TPSD1, TPST1, TPT1, TPX2, TRA2B, TRAFD1, TRAPPC11, TRAPPC3, TREML4, TRIM32, TRIM44, TRIM46, TRIM65, TRIP13, TRIT1, TRMT13, TRPC5, TRPC5OS, TRPM1, TRPM2, TRPM4, TRPV1, TSFM, TSKU, TSN, TSNAXIP1, TSPAN13, TSPAN15, TSPAN17, TSPAN6, TSPAN7, TSPAN8, TSPYL1, TSPYL6, TSTD1, TTC38, TTC8, TTC9C, TTLL11, TTLL12, TTLL3, TUBB1, TXLNA, TXN2, TXNDC16, TXNDC9, TXNIP, UBA1, UBA2, UBALD2, UBE2G2, UBE2U, UBL3, UBL5, UBL7, UBR2, UFD1, UGT3A1, UNC13C, UNC93A, UPB1, UPF2, UQCC5, URAD, UROD, USP12, USP20, USP24, USP34, USP39, USP45, USP6NL, USP9X, UTP23, UTS2, UTS2B, UVRAG, VAC14, VAMP5, VANGL2, VAPA, VASP, VCF1, VCP, VCPKMT, VDR, VEZT, VGLL3, VIL1, VPS13B, VPS18, VPS50, VPS72, VRK3, VSTM4, VSX1, VWA5B2, VWA7, VWF, WAPL, WARS1, WASHC5, WDFY4, WDR13, WDR19, WDR20, WDR24, WDR46, WDR48, WDR76, WDR89, WDR90, WDTC1, WEE2, WFDC6, WIPF1, WIPI2, WIZ, WSCD1, WWC2, XAGE2, XAGE3, XCR1, XKR3, XKR6, XPOT, YIPF1, YKT6, YLPM1, YTHDC1, YTHDF3, YY1AP1, ZBED6, ZBTB20, ZBTB21, ZBTB24, ZBTB39, ZBTB5, ZC3H11A, ZC3H8, ZCCHC12, ZCCHC13, ZCCHC2, ZCCHC9, ZDHHC16, ZDHHC3, ZFHX3, ZFP91, ZFYVE27, ZIM2, ZIM3, ZKSCAN4, ZMYM2, ZNF101, ZNF22, ZNF227, ZNF25, ZNF251, ZNF280D, ZNF385D, ZNF394, ZNF432, ZNF45, ZNF451, ZNF48, ZNF488, ZNF518A, ZNF519, ZNF580, ZNF585B, ZNF619, ZNF620, ZNF630, ZNF638, ZNF658, ZNF701, ZNF74, ZNF746, ZNF761, ZNF81, ZNG1A, ZNG1B, ZNG1E, ZNG1F, ZNHIT3, ZSCAN1, ZSCAN18, ZSCAN29, ZSCAN32, ZW10, ZYG11B
Column: 204_2016_1668_MOESM3_ESM.xlsx-miR-34a-3p-has-miR-34a-3p
Caption: Supplementary material 3 (XLSX 401 kb)

Paper: PMC5104806 (part 3 of 7)
